Source: Rummagene, which extracts columns of genes from supplementary tables. Genes are given as human symbols even where the study used another organism, and not in the table's order.

Genes (6): ANKRD26, CEBPA, ETV6, GATA2, RUNX1, TP53
Column: ijms-26-09269.nxml-Table_1-Gene

Paper: PMC12525399
